Gene lists read by software from the paper's tables and supplementary files (Rummagene). Names were converted to human gene symbols, whatever the organism studied; row order is not kept.

Genes (46): APOBEC1, ARID3A, ANP32A, APOBEC3B, ACTB, APOBEC3F, ANP32B, BMAL1, AIRE, ANP32E, APOBEC3D, ALKBH3, ARID3B, ASCL1, APOBEC3H, APOBEC3G, ACTR8, ARID4B, ADNP, ACTR3B, APEX1, ACTL6A, AHCTF1, AICDA, ARID1A, ACTR2, ASCL2, ARID3C, ACTR6, APOBEC2, ACTL6B, ALKBH1, ARID4A, ACTR5, ARID5B, ARID2, APOBEC3C, APOBEC3A, ARRB1, AEBP2, AKAP1, APBB1, ARID5A, ARID1B, ACTR3, A1CF
Column: 13018_2025_6493_MOESM5_ESM.pdf-0-Official_symbol

Genes (45): BPTF, BRCA1, BARD1, BAP1, ATN1, ATF2, BAG6, ATRX, BOD1, BAZ1B, BANF2, ATM, BRD3, BABAM1, BAZ2B, BRD8, BRD9, BRD7, BABAM2, BCOR, BAZ2A, AURKB, ATAD2, BRD1, BMI1, BRD4, ASXL3, BBX, AURKA, BAZ1A, BANP, ATAD2B, BAHD1, BCORL1, AURKC, ATXN7L3, BANF1, BCL10, BRCA2, ATR, ATF7IP, BRDT, ATXN7, BRD2, BRCC3
Column: 13018_2025_6493_MOESM5_ESM.pdf-1-ASXL2

Genes (40): CBX3, CHD2, CBX2, CHD4, CDK17, CHD7, CDYL2, CDC73, CHD3, CDYL, CDY2A, CHD6, CBX5, CHAF1A, CBX8, CDK5, CHD8, CHAF1B, CDK9, CBX4, CHMP1A, CDK3, CHMP1B, CENPC, CBX1, CBX6, CHD5, CDK2, CHD9, CDC6, CHEK1, CHD1L, CBX7, CHD1, CARM1, CDK7, CDY1, CECR2, CDK1, CHRAC1
Column: 13018_2025_6493_MOESM5_ESM.pdf-2-C17orf49

Genes (39): DNAJC2, DDX50, CUL5, DHX30, CUL1, DNMT1, DBF4B, DMAP1, DNAJC1, DND1, CUL2, DNTTIP2, DAXX, DAPK3, CUL4A, CTBP1, CUL4B, DPF1, DDB1, DDX21, CXXC1, DNMT3L, CTCFL, DBF4, DNMT3A, CSNK2A1, DEK, CUL3, DNMT3B, DPF2, DDB2, CTBP2, DOT1L, DIDO1, CREBBP, CTCF, DPF3, DNTT, CTR9
Column: 13018_2025_6493_MOESM5_ESM.pdf-3-CRB2

Genes (44): EXOSC1, ELP5, EYA1, EMSY, ELP6, ERCC6L2, ERCC6L, EZH2, EXOSC5, FBRS, ENY2, FOXP1, EPC1, EYA4, ERCC6, EXOSC8, EP400, FOXP4, EXOSC2, ELP3, FOXP2, FOXP3, FBL, EXOSC3, ABRAXAS2, EXOSC6, EXOSC4, FOXA1, FBRSL1, ELP4, FOXO1, FMR1, EID2B, ELP2, FBXL19, EXOSC7, EYA3, EYA2, ERBB4, EZH1, ABRAXAS1, EXOSC9, EP300, EPC2
Column: 13018_2025_6493_MOESM5_ESM.pdf-4-EID2

Genes (35): HDAC4, HMGN2, HDAC2, HMGB3, HDAC7, HDAC8, HLCS, HCFC1, HMGB2, HMGN3, HJURP, HDAC1, HMGA1, HDAC3, HMGA2, HIF1AN, HCFC2, HDAC5, HLTF, HELLS, HMG20A, HIRA, HAT1, HDAC10, HDGF, HDAC9, HIRIP3, HBP1, HMGB1, HINFP, HDAC11, HMG20B, HMGN1, HDAC6, GTF3C4
Column: 13018_2025_6493_MOESM5_ESM.pdf-5-GTF3C1

Genes (48): JARID2, JADE3, KDM1B, ING3, IDH2, KDM1A, KAT2A, HR, KAT6A, JMJD1C, KAT2B, KAT5, JMJD8, ING4, JMJD7, INO80B, JMJD4, INO80D, INO80, IFIT3, HSPA1A, ING2, KANSL3, IDH1, IKZF1, ELP1, HUWE1, KAT8, HMGN5, KAT6B, IGFBP7, HP1BP3, JAK2, JMJD6, KAT7, INO80C, JDP2, KANSL2, ING1, ING5, IKZF3, INO80E, JPT1, HNRNPA1, HNF1A, JADE1, KANSL1, JADE2
Column: 13018_2025_6493_MOESM5_ESM.pdf-6-HMGN4

Genes (46): KDM4D, LRWD1, KMT5B, MBD5, KDM4C, KEAP1, KDM4B, KDM7A, KMT2D, KDM3A, L3MBTL3, KDM8, LEO1, MAZ, KDM5D, KMT2B, LMNA, MAP3K7, MASTL, LAS1L, KMT5C, KDM5B, KMT2E, KDM4A, LBR, MAPKAPK3, KDM4E, KMT5A, KDM5C, KDM3B, LMNB1, LMNB2, MBD6, MBD4, KMT2C, MBD2, KDM6A, KDM6B, L3MBTL1, L3MBTL4, KDM5A, MAX, KMT2A, L3MBTL2, MBD3, MBD1
Column: 13018_2025_6493_MOESM5_ESM.pdf-7-KDM2B

Genes (32): MSL2, MST1, RIOX2, NAP1L1, NAP1L3, MRGBP, MOCS1, MTA3, MOV10, MSH6, MSL3, MIER3, MSL1, MLLT3, MYSM1, MTF2, MORF4L2, MIER1, MLLT10, MLLT1, MPHOSPH8, MIS18BP1, MIER2, MTA2, NAP1L2, MTA1, MORF4L1, MLLT6, NAA60, MYBBP1A, NAP1L4, MYO1C
Column: 13018_2025_6493_MOESM5_ESM.pdf-8-MGMT

Genes (36): NFYC, PARG, NFRKB, PADI4, PCGF1, PARP3, NPM1, NOC2L, PADI2, PBRM1, PAF1, PARP2, PAXIP1, PBK, PCGF5, PCGF3, NIPBL, PATZ1, PCGF2, PAGR1, PADI3, PARP4, PCNA, PCGF6, NPM2, NPAS2, NSD1, PAK2, ORC2, OGT, PADI1, NFYB, NSL1, ORC1, NEK9, PARP1
Column: 13018_2025_6493_MOESM5_ESM.pdf-9-NEK6

Genes (36): RARA, RBBP7, PRMT1, RCC1, PYGO1, RBX1, PRKCA, PRKAG3, RAD54B, RAD54L2, PRPF31, RB1, PRMT6, RAD51, RBP1, PRR12, RAG2, PRMT7, RAD54L, PRMT5, RBBP4, PRKCB, RAG1, PWWP2B, PRMT2, RAC3, PRMT8, PRR14, PRKCD, PRMT3, PYGO2, RBBP5, RAI1, PRKDC, PSIP1, PRMT9
Column: 13018_2025_6493_MOESM5_ESM.pdf-10-PRKAG2

Genes (49): RSF1, SFPQ, RUVBL2, RPS6KA3, SETDB2, SGF29, SAP25, SETD3, SETD5, SCML1, SETD7, SAP18, RRP8, SCMH1, SET, SIRT2, SETDB1, SATB1, SETD2, RTF1, SF3B1, SENP1, SF3B3, SETD1B, SAP30L, SCML2, RPS6KA5, SATB2, SIRT1, SETMAR, SAP30, SCML4, SHPRH, SAP130, SIN3B, SETD1A, RSAD1, RPS6KA4, SETD4, RYBP, SFMBT1, SENP3, SETD6, SETBP1, SETD9, SIN3A, RUVBL1, SFMBT2, SAFB
Column: 13018_2025_6493_MOESM5_ESM.pdf-11-RNF8

Genes (49): SIRT7, SMYD1, SND1, SP100, SUPT6H, SNAI2, SMARCD2, SMCHD1, SS18L1, SIRT6, SSRP1, SMYD4, SRCAP, SUPT3H, SMC1A, SUPT16H, SUV39H1, SRSF3, STK4, SUPT7L, SMARCA4, SMARCE1, SMARCAL1, SP140, SIRT4, SMARCA5, SMARCC1, SMARCD3, SKP1, SRRM2, SMARCA2, SMYD2, STK31, SPEN, SMYD5, SRSF1, SMARCB1, SMARCAD1, SIRT5, SMARCA1, SMARCD1, SUDS3, SP110, SS18L2, SP1, SPOP, SMYD3, SLF1, SMARCC2
Column: 13018_2025_6493_MOESM5_ESM.pdf-12-SIRT3

Genes (42): TAF5L, TAF4, TERF1, TLE2, TOP2A, TDRD7, TAF1L, TET2, TDRD5, TAF2, TFF1, TAF9, TLE1, TLE4, TFPT, TDRD9, TAF6L, TDRD1, TONSL, TAF8, TEX10, TBL1XR1, TAF12, TAF3, TLK2, TDRKH, TDRD3, TAF6, TNP1, TOP2B, TDG, TCF4, TNP2, TERF2, TFDP1, TLK1, TET3, TAF7, TDRD12, TAF5, TAF9B, TET1
Column: 13018_2025_6493_MOESM5_ESM.pdf-13-TAF10

Genes (45): USP15, UBR5, TRDMT1, UBN1, TXN2, UNK, UBE2D1, TRIM24, USP12, USP11, UIMC1, TSPYL4, UHRF1, UBE2B, USP16, USP17L2, UBE2E1, TSPYL6, TRIM27, TP53BP1, TRRAP, UBE2H, UBE2T, UHRF2, UBTF, TP53, TSPYL2, UBE2D3, TOX4, UBE2A, UBE2N, TRIM33, TSPY1, TOX3, UCHL5, TTF2, TTK, UBR7, TRIM16, TRIM28, TSPYL5, UBR2, TYW5, TSSK6, TSPYL1
Column: 13018_2025_6493_MOESM5_ESM.pdf-14-TOX2

Genes (49): NSD2, ZMYND8, ZMYM2, ZNF217, ZHX1, YWHAZ, WDR82, ZHX2, ZNF541, ZBTB4, VPS72, ZHX3, VEZF1, ZMYND11, YEATS2, USP49, ZGPAT, ZMYM6, ZCWPW2, ZCWPW1, ZBTB24, XRCC1, VDR, WSB2, WDR5, YWHAB, ZMYM3, WAC, ZNF516, ZFAT, YAF2, ZMYM4, ZBTB7C, USP46, YY1, WDR77, ZNF532, YEATS4, ZBTB33, VRK1, ZMYM1, YWHAE, ZMYM5, NSD3, ZFP57, UTY, USP7, ZBTB38, ZBTB16
Column: 13018_2025_6493_MOESM5_ESM.pdf-16-USP44

Genes (864): ARID4A, TNP2, WDR5, RNF20, CREBBP, BRD9, NOC2L, KDM3B, HIF1AN, KMT5B, DDB2, KANSL1, BACC1, SETMAR, SMARCE1, CHD8, AHCTF1, NFYB, MBD3, PPM1G, CHAF1B, RPS6KA5, KMT2D, RLIM, DNMT3A, DAXX, PRMT6, MTA1, BAHD1, USP46, JARID2, PHF6, TOP2B, OGT, BARD1, OGA, RBBP4, RPS6KA3, PRDM7, BCORL1, MYO1C, MAPKAPK3, EYA4, CHD9, BAP1, CHD4, HMGN1, USP7, TCF4, PBK, NAP1L1, HSPA1A, SHPRH, SETD1B, AKAP1, USP36, ACTR5, ARID4B, KDM4D, CHD1L, NEK9, CBX5, MAX, SAP25, ORC1, ZMYM3, HMGB3, BMI1, PSIP1, APBB1, BAG6, PHF12, NSD3, LAS1L, PADI2, VEZF1, PCGF2, MSL3, EXOSC7, RIT1, USP15, SUV39H2, SIRT5, TET2, ATAD2B, MSL2, USP16, HDAC4, USP17L2, EPC1, RNF168, ELP5, MTA3, RNF40, UBE2A, ELP6, BCL10, JMJD8, GATAD2B, PHF10, MIER1, SIN3B, USP3, DDB1, ARID2, SP110, NFRKB, PRKAG3, ASXL3, TLK2, DBF4, CDC6, PATZ1, MIER2, SCML1, INO80C, TAF6, CIC, SENP3, ATN1, CTBP2, SUZ12, TDRD1, BANF2, SMYD2, SAP30, SMARCA1, PRDM14, ZBTB7C, RRP8, PRDM13, MTF2, BAZ1B, TOX, ORC2, ZZZ3, EXOSC1, ABRAXAS2, KDM6A, TSPYL2, PES1, SMARCAL1, HIRA, KDM5D, UBR7, TLK1, SSRP1, MEAF6, ZHX3, NCOA5, TET1, AEBP2, PADI4, RSF1, CBX8, CDK2, LMNB2, HAT1, HCFC2, SAFB, ZNF516, SRSF1, EXOSC8, EXOSC5, DDX21, ZNF532, TOX2, MASTL, JADE1, CLOCK, RCOR1, PKM, HDGF, BABAM2, ARRB1, SCMH1, ATF7IP, DR1, PWWP2B, SMARCC2, FOXP2, ACTL6A, KMT2B, YEATS2, PRC1, PRPF31, BAZ2B, RBBP7, TDG, PHF13, ACTL6B, PARG, MSL1, SIRT3, SFMBT2, FMR1, UBTF, SIRT4, ZBTB16, ELP2, SUV39H1, SETD4, CIT, TAF7, CHAF1A, SUPT16H, RIOX2, ACTR3B, ARID1B, PRDM1, PRDM15, MRGBP, TSSK6, WAC, PHF23, DNMT3L, FBL, CDYL, DHX30, TERF2, CHEK1, ATAD2, L3MBTL4, HDAC2, VDR, PDS5B, CHD7, ZFP57, PDS5A, YWHAZ, TLE2, GATAD2A, PRMT9, GLYR1, ARID3C, KDM1B, ASF1A, HMGN3, UBE2D1, INO80E, PRDM16, TLE1, CHD1, EZH1, ZMYND11, SNAI2, SIN3A, PRKCB, JMJD1C, SAP18, TBL1XR1, SMARCA5, RYBP, PHF20, JPT1, ZNHIT1, NPM2, PRMT2, L3MBTL2, NCOA4, SIRT1, TAF6L, JMJD4, MDM4, BRPF1, EP300, SETD7, PARP2, SETBP1, PHF8, MEN1, KEAP1, ACTR3, HASPIN, SPOP, KMT2C, RAD54B, KAT6A, HUWE1, FXR2, PDP1, NCOA2, PELP1, MIS18BP1, ZHX2, NAA60, SUPT6H, USP44, ERCC6, DMAP1, TAF9, GADD45B, PCNA, PHF21B, NAP1L5, BANP, RAD54L2, ZMYM5, PPP4R2, NIPBL, UIMC1, UHRF2, SCML2, YWHAB, RTF1, ZNF711, PIWIL4, ANP32B, TEX10, ACTB, PRMT1, CHD5, FOXA1, ZMYM2, KDM1A, SMARCD2, GADD45A, PARP4, ZBTB24, SMYD3, TADA3, TAF4, TSPY1, NCOA3, ANP32A, MIER3, STK31, KDM4E, UBE2E1, KAT6B, RUVBL1, MECOM, ZRANB3, PPP4R3C, RAC3, INO80, MAZ, LMNB1, EHMT2, SGF29, KMT2A, WSB2, SMARCA4, TRIM33, SMYD1, TP53BP1, MSH6, HDAC5, EXOSC3, IGFBP7, HDAC10, ANP32E, NBN, CBX6, FOXP1, ING5, NSL1, MOV10, ARID5A, CDK17, L3MBTL3, DNMT1, PHF7, PAF1, SMC1A, PADI3, FTO, TNP1, CBX1, TRIM27, DPF3, SETD9, PHC3, TADA1, DPF1, SMARCA2, RNF8, DIDO1, PRKAA2, KDM4A, RNF2, KDM8, YAF2, PAGR1, SETDB2, KDM4C, KANSL3, TADA2B, ZNF217, UCHL5, APEX1, PHF19, SAP130, PHIP, BPTF, SMARCD1, RNF17, MECP2, GLYATL1, NAP1L4, CLNS1A, CHD2, TSPYL6, SP1, PRKCD, RCOR3, TFDP1, DDX50, TRDMT1, FOXP3, SMARCD3, CUL3, ZCWPW2, BRD1, KDM5A, CHMP1A, PRKDC, KMT5A, JADE3, PRDM4, ASH2L, PARP1, PRDM9, GABRG1, NFYC, PRKAA1, ZBTB4, TAF2, E2F6, ASH1L, EID2B, ING3, PRMT5, KDM6B, TSPYL5, TRRAP, BRD8, NSD2, ATXN7, REV1, PRDM8, SAP30L, RCOR2, MDM2, CTCF, MORF4L1, MLLT1, CECR2, DOT1L, CHUK, HDAC6, MBD1, HLCS, ZMYND8, L3MBTL1, NAP1L3, UBR2, SRRM2, EXOSC2, HJURP, HNRNPA1, ING2, PRKCA, MLLT3, ZMYM4, KAT7, TRIM24, SETD5, CBX2, SETD2, USP21, DTX3L, APOBEC3H, MDC1, LBR, TDRD5, TDRD9, TAF10, RAI1, NCOA7, MGMT, TAF1, HMGA1, DNMT3B, SETD6, SS18L2, SP140, ATM, PAK2, EID1, CDK9, AIRE, PRDM2, UTY, CUL4B, PCGF1, SFMBT1, EYA1, ERCC6L2, GTF2I, RBP1, SLF1, DBF4B, RAD54L, BAZ1A, NEK6, TFPT, FOXO1, YWHAE, MYBBP1A, BAZ2A, SATB2, ARID3B, UBE2D3, HDAC11, DZIP3, UBE2N, ZCWPW1, EXOSC9, TDRD7, HDAC7, PRMT7, NCOA1, KAT8, SUPT3H, DND1, CENPC, CXXC1, UBR5, PHF20L1, JAK2, CHTOP, CBX7, TP53, REST, PRMT8, SIRT2, SMYD5, NAT10, ENY2, GFI1, ZNF687, VRK1, PRKAB2, SMARCAD1, BRD3, MBD5, CTBP1, ASXL2, SET, KDM2A, PHF14, DEK, ELP3, ING1, DPPA3, ACTR2, MGA, EZH2, KDM4B, BRPF3, TFF1, GADD45G, ADNP, CBX4, A1CF, SETD3, UHRF1, PRKAG1, APOBEC3B, ASXL1, USP49, JADE2, FBXL19, ATXN7L3, RING1, PPP2CA, PHF1, TAF12, SPEN, PADI1, RAG2, ASF1B, PRDM5, CHD3, ATR, TXN2, IDH1, EHMT1, ASCL2, PYGO2, PCGF3, PCGF6, UBE2T, PPP4R3B, MPHOSPH8, RCC1, KAT5, MBTD1, RB1, PHF2, ZFAT, SFPQ, BRD2, USP11, PRKAB1, PBRM1, APOBEC3C, BRMS1L, KDM7A, MST1, IDH2, RBBP5, BRDT, MCRS1, MTA2, SMYD4, RMI1, KDM5C, TONSL, RSAD1, HMGA2, PPARGC1A, CTR9, ERBB4, NPM1, JDP2, TTK, ERCC6L, EID2, SF3B1, CSNK2A1, IKZF3, HINFP, PYGO1, ABRAXAS1, PARP3, RARA, HMGN2, UNK, TAF5L, DNTT, HNF1A, HDAC3, BOD1, TDRD3, SP100, EMSY, CDYL2, CDK5, DNTTIP2, TSPYL1, FBRSL1, HMG20B, RPS6KA4, TOX3, ZHX1, BRCC3, UBE2H, HDAC1, CBX3, NCOA6, BMAL1, ATF2, UBN1, MORF4L2, SCML4, ASCL1, KANSL2, CDK1, NSD1, SKP1, KAT2A, BANF1, DNAJC2, PRDM11, FXR1, NPAS2, ACTR6, PRR14, TRIM28, SUDS3, KMT2E, TAF8, HMGB1, MBIP, EP400, CHD6, CUL4A, ZNF541, IFIT3, PRKAG2, EXOSC6, DPF2, ARID1A, NCOR1, KDM2B, SMARCB1, RAD51, PRDM10, ZBTB33, NAP1L2, APOBEC3G, ACTR8, HMGN5, HDAC9, SETDB1, TOP2A, BRCA2, TERF1, SF3B3, DNAJC1, PHC1, MOCS1, APOBEC3F, TSPYL4, CUL5, PPP4C, TOX4, RUVBL2, AICDA, HMG20A, INO80B, SETD1A, MBD4, HCFC1, BRD7, NASP, JMJD7, HMGN4, HELLS, VPS72, TRIM16, HR, TTF2, FBRS, MYSM1, GTF3C1, ARID5B, HMGB2, TAF9B, CRB2, KMT5C, MAP3K7, BABAM1, WDR82, IKZF1, NUCLEOLIN, SS18L1, CHRAC1, SRSF3, SYNCRIP, STK4, ELP4, ZNF592, CDY1, WDR77, PPP4R3A, HP1BP3, ATRX, NCOR2, BUB1, ZBTB38, PKN1, RAG1, AURKA, CDY2A, EYA3, PHC2, HBP1, SMCHD1, CDC73, TOPBP1, TYW5, BTAF1, TET3, GSE1, AURKB, SND1, DAPK3, YEATS4, PRR12, CUL1, HLTF, ALKBH1, KDM3A, EXOSC4, HDAC8, MLLT6, DUSP1, TAF3, TLE4, CARM1, USP22, KDM5B, MBD2, BRWD1, APOBEC1, PAXIP1, MLLT10, EPC2, BRMS1, YY1, LMNA, SUPT7L, GTF3C4, PHF21A, ALKBH3, EYA2, APOBEC3A, CUL2, SATB1, SRCAP, USP12, ELP1, CDK7, ZMYM6, RBX1, POGZ, BRWD3, SENP1, GATAD1, BBX, CDK3, JMJD6, SIRT6, POLE3, TADA2A, BCOR, MBD6, SIRT7, PRMT3, TDRKH, AURKC, ZGPAT, DPY30, APOBEC2, PRDM6, PHF3, APOBEC3D, ARID3A, KAT2B, EED, ZMYM1, ING4, SMARCC1, GFI1B, TAF5, RIOX1, TAF1L, BRD4, HIRIP3, TDRD12, CTCFL, LRWD1, PCGF5, BRCA1, INO80D, XRCC1, UBE2B, CHMP1B, FOXP4, LEO1, PRDM12
Column: 13018_2025_6493_MOESM8_ESM.xlsx-Table_S1-Unnamed_1

Paper: PMC12661842
